Gene lists read by software from the paper's tables and supplementary files (Rummagene). Names were converted to human gene symbols, whatever the organism studied; row order is not kept.

Genes (5): ATP5PF F5 F2 F3 LTF
Column: 10534_2022_Article_459.nxml--Sample
Caption: LF and dairy formulas after the three stages of digestion are shown in Table **2**  Degree of hydrolysis of LF and dairy formulas (F1–F6) from each stage of static in vitro GIT digestion expressed in l-leucine amino equivalentsSDLFF1F2F3F4F5F6

Paper: PMC10182125
